Paper: PMC7982650 (part 38 of 45)
Source: Rummagene, which extracts columns of genes from supplementary tables. Genes are given as human symbols even where the study used another organism, and not in the table's order.

Column: Data_Sheet_2.xlsx-Table_S8-Unnamed_7
Caption: (Ishigaki et al., 2020). The details of the two GWAS data are provided in **Supplementary Table 1**  Click here for additional data file
Genes (2011): A1BG, A2M, ABCA1, ABCB10, ABCC3, ABCC5, ABCG1, ABHD12, ABHD2, ABHD5, ABI1, ABI3, ABR, ACAP2, ACBD5, ACE, ACER3, ACOT11, ACOX1, ACP2, ACP5, ACRBP, ACSF2, ACSL1, ACSL3, ACSM5, ACSS2, ACTN1, ACTR2, ACYP2, ADA2, ADAM10, ADAM17, ADAM28, ADAM9, ADAMDEC1, ADAMTS2, ADAMTSL4, ADAP2, ADAR, ADCK1, ADCY7, ADGRE1, ADGRE2, ADGRG6, ADI1, ADIPOR1, ADISSP, ADORA3, ADPGK, ADPRH, ADRB2, AGAP3, AGFG1, AGO1, AGO4, AGPS, AHCY, AHCYL1, AHR, AIF1, AIG1, AIM2, AKAP10, AKAP11, AKIP1, AKIRIN2, AKR1A1, AKR1B1, ALCAM, ALDH16A1, ALDH1A1, ALDH2, ALDH3B1, ALDH9A1, ALKBH7, ALOX5, ALPK1, AMD1, AMDHD2, AMFR, AMPD2, AMPD3, ANKFY1, ANKH, ANKRD22, ANKRD40, ANKS1A, ANO6, ANXA5, AOAH, AP1B1, AP2A2, AP2S1, AP3B1, APAF1, APBB3, APC, APH1B, APIP, APLP2, APOC1, APOE, APOL4, APOL6, APPL1, APPL2, ARAP1, ARF3, ARHGAP12, ARHGAP17, ARHGAP18, ARHGAP21, ARHGAP22, ARHGAP27, ARHGAP5, ARHGEF40, ARID1A, ARID3A, ARL11, ARL4C, ARL5A, ARL5B, ARL6IP1, ARL8A, ARL8B, ARMH3, ARNT, ARPC1B, ARPC3, ARPC5, ARPIN, ARRB1, ARRB2, ARRDC3, ARRDC4, ARSA, ARSB, ASAH1, ASCL2, ATF3, ATF5, ATF6, ATG16L2, ATG3, ATG4C, ATG7, ATL3, ATM, ATMIN, ATOSB, ATOX1, ATP10D, ATP13A1, ATP13A2, ATP13A3, ATP1B1, ATP1B3, ATP2A2, ATP2B1, ATP5MC2, ATP6V0A1, ATP6V0B, ATP6V0D1, ATP6V0E1, ATP6V1A, ATP6V1B2, ATP6V1C1, ATP6V1F, ATP8B4, ATRN, ATXN1, AURKC, AXL, AZIN1, B2M, B3GNT5, B3GNT7, B3GNT8, B4GALT1, BACE1, BACH1, BAG6, BAIAP2, BASP1, BATF3, BCAT1, BCKDK, BCL6, BEST1, BICD2, BID, BIRC2, BLNK, BLOC1S1, BLOC1S2, BLOC1S6, BLTP3A, BLTP3B, BLVRA, BLVRB, BMF, BMP2K, BNIP2, BNIP3L, BRCA2, BRI3, BRI3BP, BROX, BST2, BTF3L4, C19orf38, C1GALT1, C1QA, C1QB, C1QC, C1orf162, C1orf54, C2, C2CD2L, C2CD5, C3AR1, C4BPA, C5AR1, C5AR2, C5orf15, C6orf62, C9orf72, CAB39, CABLES1, CABP4, CACUL1, CALCR, CALHM6, CALM2, CALM3, CALU, CAMK1, CAMK1D, CANX, CAP1, CAPRIN1, CAPZA1, CAPZA2, CARD14, CARD16, CARD9, CARM1, CASP1, CASP5, CASS4, CAT, CBL, CBR1, CCDC106, CCDC112, CCDC170, CCDC28A, CCDC47, CCDC6, CCDC88A, CCL13, CCL18, CCL2, CCL3, CCL3L3, CCL4L2, CCL8, CCR1, CCRL2, CCSAP, CD14, CD163, CD163L1, CD164, CD180, CD1D, CD200R1, CD209, CD274, CD276, CD300A, CD300C, CD300LF, CD302, CD33, CD36, CD38, CD4, CD46, CD53, CD5L, CD63, CD68, CD72, CD74, CD80, CD81, CD82, CD83, CD84, CD86, CDC50A, CDCP1, CDK19, CDV3, CEACAM21, CEACAM4, CEBPA, CEBPB, CEBPD, CELA1, CELF1, CEP15, CEP170, CEP350, CEPT1, CERS6, CERT1, CETP, CFD, CFLAR, CH25H, CHCHD10, CHCHD6, CHCHD7, CHD1L, CHID1, CHKA, CHLSN, CHML, CHMP1B, CHN2, CHPT1, CHRD, CHST13, CHST15, CHUK, CIAO2A, CIITA, CIMAP1B, CIPC, CIROZ, CISD2, CISD3, CITED2, CLASP2, CLCN6, CLCN7, CLEC10A, CLEC11A, CLEC12A, CLEC2B, CLEC4A, CLEC4E, CLEC7A, CLEC9A, CLN5, CLN6, CLN8, CLTA, CLTC, CMKLR1, CMPK2, CMTM6, CMTM7, CNDP2, CNEP1R1, CNOT1, CNPY3, CNRIP1, CNTLN, COLGALT1, COMMD9, COMT, COPA, COQ2, CORO1B, CORO1C, CORO7, CPAMD8, CPEB2, CPEB3, CPEB4, CPED1, CPM, CPQ, CPSF2, CPVL, CR1, CREB1, CREBL2, CREBRF, CREG1, CREM, CRTAP, CRYBB1, CRYBG3, CRYL1, CSDE1, CSF1R, CSF2RB, CSF3R, CST3, CSTA, CSTB, CTBS, CTDNEP1, CTNND1, CTSA, CTSB, CTSC, CTSD, CTSF, CTSH, CTSL, CTSO, CTSS, CTSZ, CTTNBP2, CTTNBP2NL, CUL9, CXADR, CXCL10, CXCL12, CXCL16, CXCL2, CXCL3, CXCL8, CXCL9, CYB5R1, CYB5R4, CYBA, CYBRD1, CYFIP1, CYP2S1, CYP2U1, CYRIA, CYRIB, CYTH4, DAB2, DAGLA, DAGLB, DAPK1, DAPP1, DARS1, DAZAP2, DBP, DCAF12, DCAF7, DCLRE1B, DCP2, DCTN4, DCUN1D1, DDAH2, DDI2, DDX60L, DEGS1, DENND11, DENND1A, DENND3, DENND4B, DENND6A, DEPTOR, DERA, DHRS3, DHRS9, DICER1, DIP2B, DIPK2A, DISC1, DLEU7, DLGAP3, DLL1, DMXL1, DMXL2, DNAAF9, DNAJA4, DNAJB12, DNAJC13, DNAJC3, DNAJC5, DNAJC5B, DNASE2, DNPH1, DOCK10, DOCK2, DOCK4, DOCK5, DOCK7, DOCK8, DOK1, DOK2, DOK3, DPEP2, DPEP3, DPP7, DPY19L3, DPYD, DPYSL2, DRAM1, DRAM2, DSC2, DSE, DST, DTX3L, DUSP1, DUSP3, DYSF, E2F3, EBI3, ECPAS, EDEM1, EDEM3, EEA1, EEIG2, EFCAB14, EFHD2, EFR3A, EGR1, EGR2, EGR3, EHBP1L1, EIF2AK2, EIF2AK4, EIF4A3, EIF4EBP1, EIF4EBP2, EIF4EBP3, ELL2, EMILIN2, ENGASE, ENPP2, ENPP4, ENTPD1, ENTPD6, EP300, EPB41L2, EPB41L3, EPHB2, EPHX1, EPN1, EPS15, EPS8, EPSTI1, ERAP1, ERBIN, ERP44, ESR1, ESRRA, ETF1, ETNK1, ETS2, ETV3, ETV5, ETV6, EVA1B, EVI2A, EVI2B, EVI5, EXT1, EXT2, F13A1, FAABTP, FABP3, FABP5, FADS1, FAM120A, FAM13A, FAM13B, FAM168A, FAM20A, FAM20C, FAM78A, FAM8A1, FAM91A1, FAR1, FAR2, FARP1, FBN2, FBP1, FBXL5, FCER1G, FCGBP, FCGR1A, FCGR2A, FCGR2B, FCGR3A, FCGR3B, FCGRT, FCHO2, FCHSD2, FECH, FEM1B, FERMT3, FERRY3, FES, FEZ1, FEZ2, FFAR2, FFAR3, FGD2, FGD4, FGD6, FGL2, FHIT, FIG4, FILIP1L, FKBP15, FKBP5, FLVCR2, FMN1, FMNL2, FNBP1, FNDC3B, FNIP2, FOLR2, FOS, FOSL2, FOXJ2, FOXN3, FOXO3, FOXRED2, FPR1, FPR2, FPR3, FRMD4A, FRMD4B, FSCN1, FTCDNL1, FTH1, FTL, FUCA1, FUCA2, FUOM, FYB1, FZD1, FZD2, G3BP1, GAA, GAB2, GABARAP, GADD45B, GAL3ST4, GALC, GALNT1, GALNT2, GALNT6, GALNT7, GAPVD1, GAS2L3, GAS7, GASK1B, GATM, GBA1, GBGT1, GBP1, GBP4, GCA, GCLC, GCNT1, GDAP2, GDE1, GDI2, GFRA2, GGA2, GHDC, GIMAP8, GIT2, GLB1, GLIPR1, GLMP, GLRX, GLUL, GM2A, GMIP, GNA13, GNA15, GNAI2, GNAI3, GNAQ, GNAS, GNB1, GNB4, GNGT2, GNPDA1, GNPTAB, GNPTG, GNS, GOLGA4, GOLIM4, GOLM2, GPATCH2L, GPBAR1, GPD2, GPN3, GPNMB, GPR107, GPR137B, GPR155, GPR162, GPR183, GPR42, GPR65, GPR85, GPRIN3, GPX1, GPX4, GRB2, GRINA, GRIP1, GRK2, GRK3, GRN, GSAP, GSDMA, GSR, GUSB, GZF1, H1-0, H2AJ, HAAO, HACD4, HADH, HADHB, HAMP, HAPSTR1, HAUS4, HAVCR2, HBEGF, HCAR2, HCAR3, HCK, HCLS1, HDAC9, HDLBP, HEATR3, HEATR5A, HEBP1, HECA, HECTD2, HELZ, HERC1, HERC3, HERC5, HERPUD1, HESX1, HEXA, HEXB, HFE, HGF, HHEX, HHIPL1, HIBADH, HIF1A, HINT3, HIPK3, HK2, HK3, HLA-DMA, HLA-DMB, HLA-DOA, HLA-DPA1, HLA-DPB1, HLA-DQA1, HLA-DQA2, HLA-DQB1, HLA-DQB2, HLA-DRA, HLA-DRB1, HLA-DRB5, HLX, HMOX1, HNMT, HNRNPU, HNRNPUL2, HOMER1, HOMER3, HOXB6, HOXB7, HPGDS, HPS1, HPS3, HPS5, HPSE, HRH1, HSBP1, HSD17B12, HSD17B14, HSD17B4, HSDL2, HSP90B1, HSPA1A, HSPA1B, HSPA6, HSPBAP1, HSPH1, HTR7, HTT, HVCN1, ICAM1, ICOSLG, IDH1, IER3, IER5, IER5L, IFFO1, IFI27, IFI27L2, IFI30, IFI35, IFI44, IFI44L, IFI6, IFIH1, IFIT1, IFIT2, IFIT3, IFIT5, IFITM10, IFITM3, IFNAR1, IFNAR2, IFNGR1, IFNGR2, IFT74, IGF1, IGF2R, IGFLR1, IGSF21, IGSF6, IL10, IL10RA, IL10RB, IL15, IL18, IL18BP, IL1B, IL1RAP, IL1RN, IL21R, IL27, IL4I1, IL6R, IMPACT, INAFM2, INPPL1, INSIG1, IPMK, IPO8, IQGAP1, IQGAP2, IQSEC1, IRAG1, IRAG2, IRAK3, IREB2, IRF2, IRF2BP2, IRF5, IRF7, IRF8, IRS2, ISG15, IST1, ITFG1, ITGA9, ITGAD, ITGAM, ITGAV, ITGAX, ITGB2, ITGB5, ITLN1, ITM2B, ITPR2, ITPRID2, ITPRIPL2, ITSN1, ITSN2, IVNS1ABP, JAK2, JAML, JDP2, JKAMP, JPT1, JUND, KCNAB1, KCNAB2, KCNC3, KCNE1, KCNE3, KCNJ10, KCNJ2, KCNJ5, KCNK13, KCNK6, KCNMA1, KCNMB4, KCNQ1, KCTD12, KDM1B, KDM6B, KDM7A, KIAA0930, KIAA1958, KIF16B, KLF11, KLF16, KLF3, KLF4, KLHDC8B, KLHL12, KLHL18, KLHL2, KLHL6, KLHL8, KMO, KMT2C, KPNA4, KREMEN1, KYNU, LACC1, LACTB, LAIR1, LAMP1, LAMTOR1, LAMTOR2, LAMTOR3, LAMTOR4, LAP3, LAPTM4A, LAPTM5, LARP1, LARP4, LARP4B, LASP1, LCORL, LCP1, LCP2, LEPROT, LGALS3, LGALS3BP, LGALS8, LGALS9, LGMN, LHFPL2, LILRA1, LILRA2, LILRA5, LILRA6, LILRB1, LILRB2, LILRB3, LILRB4, LILRB5, LIMK1, LIMS1, LIPA, LMBRD1, LMO2, LNPK, LOXL3, LPAR5, LPAR6, LPCAT1, LPCAT2, LPCAT3, LPP, LRCH4, LRMDA, LRP1, LRP12, LRRC25, LRRC4, LRRC58, LRRC8C, LRRK1, LRRK2, LST1, LTBP2, LTBR, LTC4S, LY86, LY96, LYL1, LYN, LYPLAL1, LYSET, LYVE1, LYZ, M1AP, M6PR, MACROH2A1, MADD, MAF, MAFB, MAFG, MAMDC2, MAN1A1, MAN1C1, MAN2A1, MAN2B1, MAN2B2, MANBA, MAP3K1, MAP3K2, MAP3K3, MAP3K5, MAP3K8, MAPK6, MAPKAPK2, MAPRE1, MARCKS, MARCO, MARF1, MARVELD1, MAT2A, MAVS, MBD2, MBD3, MCL1, MCM5, MCOLN1, MCRIP2, MCTP1, MCUR1, MDGA2, MDM2, ME1, ME2, MED13, MED13L, MEF2A, MEF2C, MEPCE, MERTK, MEST, METRNL, METTL27, MFAP5, MFHAS1, MFSD1, MFSD12, MGAT1, MGAT4A, MGAT5, MGME1, MGST2, MICU1, MIF4GD, MILR1, MIOS, MIS18BP1, MITF, MKNK1, MKNK2, MKRN1, MLEC, MMD, MMP14, MMP19, MMP9, MNDA, MNMIP1, MOB1A, MOB1B, MPC1, MPEG1, MPPE1, MR1, MRAS, MRC1, MRC2, MRO, MS4A14, MS4A4A, MS4A4E, MS4A6A, MS4A7, MSR1, MSRB2, MTHFD2, MTHFR, MTIF2, MTMR10, MTMR14, MTMR6, MTPN, MTSS1, MVB12B, MX1, MX2, MXD1, MYCBP2, MYD88, MYO1F, MYO5A, MYO7A, MYO9A, MYO9B, MYOF, MYZAP, N4BP2L1, NAAA, NAALAD2, NAB2, NABP1, NADK, NAGA, NAGK, NAGLU, NAGPA, NAIP, NAMPT, NANS, NBPF1, NBPF14, NBPF19, NBPF9, NBR1, NCEH1, NCF1, NCF2, NCF4, NCKAP1L, NCKAP5, NCOA2, NCOA3, NCOA4, NCOR2, NCSTN, NDFIP1, NDST2, NDST3, NDUFA2, NDUFB5, NDUFS7, NDUFV3, NECAP2, NENF, NEU1, NFAM1, NFATC2, NFE2L2, NFE2L3, NFIC, NFKBID, NFKBIE, NFKBIZ, NICOL1, NIN, NINJ1, NINJ2, NIPSNAP2, NISCH, NKAPL, NLN, NLRC4, NLRP3, NOAZFP, NOTCH2, NPC1, NPC2, NPL, NPTN, NQO2, NR1H3, NR4A2, NR4A3, NRBF2, NRIP1, NRP1, NRP2, NRROS, NSL1, NSMAF, NTAN1, NUDT16, NUDT3, NUFIP2, NUP214, NUP62, NUPR1, NYNRIN, OAS1, OAS2, OAS3, OAT, OAZ1, OAZ2, ODAD3, OGFR, OGFRL1, OLFML2B, OMG, OPN3, OPRL1, ORAI3, OS9, OSBPL11, OSBPL1A, OSBPL8, OSCAR, OSTF1, OSTM1, OTOA, OTUD1, OTULINL, P2RX4, P2RX7, P2RY1, P2RY12, P2RY13, P2RY6, P4HA1, PABPC1, PABPC4, PACC1, PACSIN2, PAG1, PAK1, PAK2, PANK2, PANK3, PAOX, PAPSS2, PAQR7, PAQR8, PARL, PARP14, PARP9, PARVB, PARVG, PATL1, PBRM1, PBX3, PCBD1, PCK2, PDCD1LG2, PDCD6IP, PDE1B, PDE4B, PDE4DIP, PDE6G, PDGFC, PDIA4, PDIA6, PDK4, PDPK1, PDPR, PDS5A, PDXK, PEA15, PELI1, PEPD, PER1, PFDN5, PFKFB2, PFKFB3, PFKFB4, PFKL, PGA5, PGBD5, PGD, PGGT1B, PGLS, PGPEP1, PHACTR1, PHACTR2, PHF3, PHKB, PHTF2, PI4K2A, PIAS1, PIAS2, PICALM, PID1, PIGP, PIGT, PIK3AP1, PIK3CA, PIK3CD, PIK3R5, PIK3R6, PIKFYVE, PILRA, PIP5K1C, PITHD1, PKD2L1, PKIB, PLA2G15, PLA2G2D, PLA2G4A, PLA2G7, PLAGL1, PLAU, PLAUR, PLB1, PLBD1, PLBD2, PLCB2, PLCB3, PLD1, PLD3, PLEK, PLEKHA2, PLEKHB2, PLEKHM2, PLEKHO1, PLEKHO2, PLIN2, PLIN3, PLSCR1, PLTP, PLXDC2, PLXNA1, PLXNB2, PLXND1, PMVK, PNMA2, PNPLA6, POMP, POU2F1, POU2F2, PPARGC1B, PPCS, PPFIBP2, PPIF, PPM1H, PPM1L, PPM1N, PPP1CB, PPP1R12B, PPP1R15B, PPP1R21, PPP1R3G, PPP1R9B, PPP2CB, PPP3R1, PPT1, PRADC1, PRCP, PRDM1, PRDX1, PRDX3, PREX1, PRKACA, PRKACB, PRKAR1A, PRKCB, PRKCD, PRLR, PRMT9, PRNP, PROS1, PRR11, PRRG4, PRXL2A, PSAP, PSD3, PSEN1, PSME4, PSTPIP2, PTAFR, PTBP3, PTCRA, PTEN, PTER, PTGER4, PTGS1, PTGS2, PTPMT1, PTPN12, PTPN18, PTPN6, PTPRE, PTPRJ, PTPRO, PTTG1IP, PUM1, PUM2, PXDC1, PYCARD, PYGL, QDPR, QKI, QPRT, QSER1, RAB10, RAB1A, RAB20, RAB21, RAB31, RAB32, RAB34, RAB39A, RAB3IL1, RAB42, RAB5C, RAB7A, RABEP1, RABGAP1L, RAC1, RAD51AP1, RANBP2, RANBP9, RAP1A, RAP2A, RAP2B, RAPGEF2, RASA1, RASGEF1B, RASGRP4, RASSF3, RASSF4, RB1, RBM47, RBPJ, RCC2, RCHY1, RCOR1, RCSD1, REL, RELT, RETREG3, REX1BD, RFK, RGL1, RGS1, RGS10, RGS18, RGS19, RGS2, RHBDF2, RHOA, RHOB, RHOBTB1, RHOBTB3, RHOG, RHOQ, RHOT1, RIC1, RILP, RIN2, RIN3, RIPK2, RIPOR1, RIT1, RNASE1, RNASE2, RNASE6, RNASEH2B, RNASET2, RND3, RNF111, RNF114, RNF13, RNF130, RNF135, RNF141, RNF144B, RNF146, RNF149, RNF181, RNF19B, RNF217, RNH1, RNPEP, RPN1, RPN2, RPP25, RPS6KA4, RPS6KC1, RRAGC, RRAGD, RRBP1, RREB1, RRM2B, RSAD2, RTCB, RTN1, RTN2, RTN3, RTN4, RUBCN, RUBCNL, RUFY1, RUFY3, RUMY1, RUNX1, RXRA, RYR1, S100A11, SAMD4A, SAMD8, SAMD9, SAMD9L, SAMHD1, SAMSN1, SASH1, SCAMP1, SCAMP2, SCARB1, SCARB2, SCD, SCIMP, SCIN, SCN1B, SCPEP1, SCYL2, SDC3, SDCBP, SDCCAG8, SDS, SDSL, SEC11A, SEC14L1, SEC16A, SEC23B, SEC24D, SECTM1, SEL1L, SELENBP1, SELENOP, SELPLG, SERINC1, SERP1, SERPINB6, SERPINB8, SERPINF1, SERPING1, SERTAD2, SESN1, SESN3, SETDB2, SETX, SFT2D1, SFT2D2, SGK1, SGK3, SGMS1, SGPL1, SGPP1, SGSH, SH2B3, SH3BP2, SH3RF1, SH3TC1, SHMT1, SHTN1, SIAH1, SIDT2, SIGLEC1, SIGLEC10, SIGLEC11, SIGLEC12, SIGLEC14, SIGLEC5, SIGLEC7, SIGLEC8, SIGLEC9, SIL1, SIN3B, SIPA1L2, SIRPA, SIRPB2, SIRT1, SKAP2, SKIL, SLAMF8, SLC11A2, SLC12A5, SLC12A7, SLC15A2, SLC15A3, SLC16A3, SLC16A9, SLC17A5, SLC18B1, SLC19A1, SLC1A3, SLC1A5, SLC22A23, SLC23A2, SLC25A19, SLC25A24, SLC25A30, SLC27A1, SLC29A1, SLC29A3, SLC2A5, SLC2A8, SLC2A9, SLC30A1, SLC30A7, SLC31A1, SLC31A2, SLC35A5, SLC35F6, SLC36A1, SLC36A4, SLC37A2, SLC38A10, SLC38A6, SLC38A7, SLC39A1, SLC39A6, SLC39A8, SLC40A1, SLC43A2, SLC45A3, SLC45A4, SLC46A1, SLC46A3, SLC47A1, SLC49A3, SLC49A4, SLC4A7, SLC5A3, SLC66A2, SLC66A3, SLC67A1, SLC6A6, SLC71A2, SLC7A7, SLC7A8, SLC8A1, SLC8B1, SLC9A9, SLCO2B1, SLFN11, SMAP2, SMCO4, SMCR8, SMIM20, SMIM30, SMPDL3A, SNAP23, SND1, SNN, SNX1, SNX10, SNX11, SNX13, SNX14, SNX18, SNX2, SNX24, SNX27, SNX29, SNX30, SNX5, SNX6, SNX8, SNX9, SOAT1, SOD2, SORT1, SOS2, SP110, SPAST, SPATA7, SPATS2L, SPCS3, SPG11, SPG21, SPI1, SPIC, SPIDR, SPIN1, SPINT2, SPIRE1, SPOPL, SPPL2A, SPPL3, SPRED1, SPRY2, SPSB4, SPTSSA, SQOR, SQSTM1, SRC, SRD5A3, SREBF1, SRGAP1, SRGAP2, SRGAP2B, SRGAP2C, SRGAP3, SRGN, SSH1, SSR1, SSR3, ST3GAL5, ST3GAL6, ST8SIA4, STAB1, STAC3, STARD3, STARD4, STARD7, STAT1, STAT2, STAT6, STK24, STK32C, STMN1, STMN2, STOM, STON2, STT3A, STX11, STX12, STX7, STXBP2, SUCLG2, SUCNR1, SULT1A1, SUMF1, SUMF2, SUMO3, SUSD1, SUSD6, SWAP70, SYK, SYNGR2, SYNJ1, TAB2, TALDO1, TANGO2, TAOK1, TAOK3, TATDN3, TAX1BP1, TBC1D12, TBC1D14, TBC1D22A, TBC1D2B, TBC1D4, TBC1D9, TBC1D9B, TBL1XR1, TBXAS1, TCF12, TCF7L2, TCHH, TCIRG1, TCN2, TCOF1, TEC, TENT2, TENT5A, TEP1, TESK1, TET2, TET3, TFCP2L1, TFEC, TFPT, TFRC, TGFA, TGFB1, TGFBI, TGFBR1, TGOLN2, THEMIS2, TIAM1, TIFAB, TIGAR, TIMD4, TIMP2, TIPARP, TIPE2, TK2, TKT, TLE4, TLN1, TLR1, TLR2, TLR4, TLR5, TLR6, TM2D2, TM6SF1, TM7SF3, TM9SF2, TMBIM1, TMBIM4, TMBIM6, TMC6, TMCC1, TMED5, TMED7, TMED8, TMEM106A, TMEM119, TMEM123, TMEM127, TMEM131, TMEM132E, TMEM144, TMEM147, TMEM14C, TMEM150A, TMEM150B, TMEM167A, TMEM167B, TMEM170B, TMEM176A, TMEM176B, TMEM192, TMEM219, TMEM220, TMEM236, TMEM26, TMEM268, TMEM273, TMEM33, TMEM37, TMEM51, TMEM53, TMEM59, TMEM60, TMEM65, TMEM70, TMEM86A, TMEM87B, TMEM91, TMIGD3, TMSB10, TMT1A, TMT1B, TMX1, TNFAIP2, TNFRSF10B, TNFRSF11A, TNFRSF1A, TNFRSF1B, TNFRSF21, TNFSF10, TNFSF12, TNFSF13B, TNFSF15, TNFSF18, TNKS2, TNNI2, TNPO1, TNRC18, TNS3, TOR2A, TOR4A, TP53INP1, TPCN1, TPD52L2, TPK1, TPMT, TPP1, TPP2, TPT1, TRAK1, TRAM1, TRAPPC11, TRAPPC3L, TREM2, TRIB1, TRIM14, TRIM22, TRIM25, TRIM36, TRIM38, TRIM44, TRIM69, TRIM9, TRIP12, TRMT1, TRMT1L, TRPM2, TRPS1, TRPV4, TSC22D2, TSPAN33, TSPAN4, TSPYL1, TSPYL5, TTC7B, TTL, TTYH2, TTYH3, TUBA1B, TUT7, TVP23A, TWSG1, TXLNB, TXNDC16, TYMP, TYROBP, UBAC1, UBASH3B, UBE2D1, UBE2E1, UBE2E2, UBE2F, UBE2R2, UBE2W, UBE4A, UBXN11, UBXN2B, UCP2, UFM1, UGCG, UHMK1, ULK2, UNC5C, UNC93B1, UQCC2, UQCC5, UQCR10, UQCRC1, USF2, USP32, USP6NL, UTP18, UTRN, VAC14, VAMP3, VAMP5, VAMP8, VAT1, VAV1, VCAM1, VCPIP1, VEGFB, VMO1, VMP1, VOPP1, VPS13C, VPS35, VSIR, VTI1B, WASF2, WASHC2C, WASHC4, WASHC5, WBP1L, WDFY1, WDFY2, WDFY3, WDFY4, WDR11, WDR26, WDR36, WDR45B, WDR75, WDR81, WNK1, WSB1, WSB2, WWP1, XAF1, XPO1, XPO6, XRN2, YBX1, YBX3, YIF1B, YTHDC2, YTHDF3, YWHAG, YWHAH, ZBTB18, ZBTB34, ZBTB4, ZC3H12C, ZCCHC2, ZDHHC14, ZDHHC7, ZEB2, ZFAND3, ZFAND5, ZFHX3, ZFP36L1, ZFP91, ZFYVE16, ZFYVE26, ZGLP1, ZHX1, ZKSCAN4, ZMPSTE24, ZMYM6, ZMYND15, ZNF106, ZNF124, ZNF217, ZNF267, ZNF331, ZNF358, ZNF385A, ZNF467, ZNF503, ZNF562, ZNF609, ZNF672, ZNF703, ZNF710, ZNRF2, ZP3, ZSWIM6, ZYG11B, ZYX, ZZEF1
